Paper: PMC11004296
Source: Rummagene, which extracts columns of genes from supplementary tables. Genes are given as human symbols even where the study used another organism, and not in the table's order.

Column: Table_4.xlsx-Sheet2-Supplementary_Table_4_MR_results_of_circulating_proteins_to_XP
Genes (931): NQO1, KLK11, IL6ST, ARL3, LRIG3, MMP2, COL6A2, TIE1, C7, POR, HLA-DQA2, PPIL1, FCER2, GAA, CFH, EGLN1, NRP2, GP5, OBP2B, LY9, GSTO1, GNPDA1, SPON2, ENO3, ESD, RTN4R, MAPK9, RET, NCAN, FCGR2B, DPT, CCL15, APOC1, MTHFD1, HPGDS, UNC5C, ST3GAL6, ENTPD5, SMPD1, DAPP1, SPP1, EPHA4, SPHK1, MATN3, PSMB1, APOL3, GSTA1, CST5, ASPN, ECI2, ESM1, SHMT1, TEK, PEBP1, APOM, BCAN, ADH6, DPP7, GHR, LRPAP1, TFF3, LAMC2, NOG, CSF1R, CPZ, POFUT1, KRT1, ALKBH3, SELP, F13B, PSG5, NT5C2, COL2A1, ANGPTL3, HPSE, MRC2, CCL25, COMP, PDIA5, SEMA3E, CST1, NIT2, SFRP1, SYK, PLXNC1, MMP8, ADAMTSL1, CCL14, VEGFA, FJX1, FAM3D, ITIH5, CDCP1, CPB2, IL15RA, CD5L, ITIH4, B4GALT2, CD14, BRSK2, MMP19, CDNF, ISOC1, PAM, B3GAT3, RGMB, THSD1, TWSG1, NCR1, BDH2, GDF15, PCBD1, FKBP7, CSF2RB, AKR1C4, MMP12, SPINK6, SERPINE1, PGP, MDGA1, PGM2, CCL16, KLK12, PF4V1, QDPR, PCDH9, FMOD, PDCD5, HTATIP2, ADIPOQ, COL9A1, PTGR1, NLGN1, NID2, PCDH10, CRABP2, AKR7A3, FAH, SERPINB8, FCRLB, XXYLT1, IL16, PDCD1LG2, PRSS22, EBI3, NCAM2, ST6GALNAC6, RNPEP, ENPP7, PDGFD, INHBB, CFD, ALAD, IDUA, KNG1, APOC3, SCUBE1, CTSV, LYVE1, MDK, SFRP4, REG3G, QSOX2, FCGR3B, IL1R1, PIANP, GAS6, NMB, GLIPR2, MPPED2, CHGA, ADAM22, MMP1, SCGB3A1, ANG, MTHFD2, RSPO3, GSTZ1, CNTN5, ARFIP1, CCDC126, EFEMP1, F11, CNTN4, PLEK, MAN1A2, FAM20A, C5, GP6, KLK13, PSME2, ART3, CD58, SCARF1, F2, FAM151A, LDHB, LHB, GPX7, CTSH, KLB, C6, TIRAP, MAN1C1, IGLL1, MANBA, PLOD3, CPB1, AGRP, CTSS, MFAP2, IGFBP3, TMEM190, HIBCH, ACAT2, SERPINA4, CD177, AMY2A, COLEC12, GRAMD1C, AMY2B, CTSD, FCGR3A, THBS4, F10, FGF2, LAP3, ELANE, OLFM1, PTPRU, GOLM1, APOF, MUC16, HEXB, A4GALT, CMBL, BTC, TESC, PLXND1, PDHX, SIGLEC6, NRP1, ALDOC, KL, PDXK, ANXA7, COL11A2, S100A7, CPOX, BMPER, PIP, MPST, TAPBPL, HNRNPAB, SIRPB1, ITIH3, CA3, FAM20B, LEFTY2, SPINT1, LIPN, MAN2B2, CCL3, GZMK, B4GALT6, RMDN1, LRRC4C, RNASET2, SLITRK5, CA1, CALCB, MTHFSD, COL10A1, TNFSF8, ROR2, UNC5B, REN, CD109, IGFALS, ADAMTS13, FGFR1, KRT5, SPINT3, PDGFA, LEAP2, TALDO1, DSG2, CRHBP, FCN2, SH3BP2, NPNT, ADAM23, CLSTN1, ENTPD1, GUSB, SIGLEC9, EMILIN3, SERPINF1, SERPINB4, ALDH2, TMEM132C, EPHA2, ANXA2, CNTNAP2, CRISP2, ICAM5, TSTD1, RSPO4, DKK1, FAM3B, CNTFR, MYOM2, REG4, THBS2, FAM171B, WFDC1, DNAJB4, POGLUT1, SHBG, SEMA5A, CTSZ, CRELD1, ITPA, ANGPT2, ISG15, NTN1, SAR1A, LRRC15, CFHR5, ADAMTSL2, POMGNT2, IGF2R, CD209, IL1R2, MX1, NTRK3, EDAR, SPINT2, MRC1, S100A4, RETN, HS6ST3, PDGFRL, HHIP, F7, SEMA6B, FAS, TPP1, GSTM1, SECTM1, HBZ, KLK8, SLIT2, COL6A3, SPARCL1, MYOC, TIMP3, GSTM4, CST3, NPTXR, ACP6, LILRA5, COL18A1, FKBP1B, CCL8, NPL, NCAM1, ICAM1, CBR1, SIGLEC7, CBLN1, RAB31, BTN3A3, TAGLN, MST1, DNAJB11, SFTPD, REG1A, IL17RA, PRDX1, GPC5, PLXNA1, SPON1, ERAP2, REG1B, CFHR2, MANEA, PTN, DAPK2, C1QL1, FCRL4, FCRL1, SAA2, THBS3, ISLR2, CAPG, KLKB1, ANTXR2, USP15, PLAUR, PSG3, IL6R, IL18R1, CNTN1, CLSTN2, PPIC, HRG, CRTAM, ACE, PZP, GRHPR, CHI3L1, CA8, SIGLEC5, BOLA1, RARRES2, APOH, SERPINF2, LECT2, SCARA5, SWAP70, TCN1, PRTN3, ATP1B2, NT5C, HGD, FGR, MLN, HSPG2, FAP, HAPLN1, SERPINA9, HSPB1, ROR1, GREM1, IGDCC4, C1QTNF5, MFAP4, CPXM1, TNXB, FUT5, MXRA7, GSN, DEFB1, C4BPA, ENPP2, RNASE3, CST7, GGH, SERPINE2, ACAN, NTM, UGDH, ABO, UGT1A6, FCRL3, CA6, FUT8, NPW, NRXN3, PCSK7, TGM3, BPIFB1, SMOC2, IFNAR1, DLK1, S100A12, OPCML, ACP1, CR1, VIM, MMP10, IGFBP7, VIT, NAGLU, NTNG1, ALDH6A1, COL1A1, LYZ, GSR, IGFLR1, RSPO1, TCN2, DNER, LPO, EPHA1, PPID, TNC, PLG, PPIE, CXCL16, GP1BA, ZFAND1, CNDP1, GCLM, CTRB2, QPCTL, HS6ST1, EFNA5, PYGL, IL17RD, LCT, COL3A1, CXCL11, PKLR, ACAA1, CBLN4, CROT, REG3A, MBL2, CXCL12, ESAM, KLK14, GUK1, SERPINH1, TREML2, ACADSB, SOD3, PNP, SERPINA10, CD48, GMPR2, IL1RAP, SPOCK3, PLAT, PRSS8, BCAM, HSP90B1, PGLS, ITIH2, MFGE8, CPNE1, RARRES1, GBP1, LILRB1, PLCG2, B3GNT8, PCOLCE2, SLAMF7, SPINK2, COLGALT1, APRT, MSMB, CTSE, SIRPA, PLA2G2A, CCL18, PARVA, CAT, LIFR, S100A6, DCLK1, COLEC11, GLO1, BPI, PRSS57, CST4, NUDT2, MANSC1, LBP, TMEM132A, CCL23, NEGR1, PNLIPRP2, SIGLEC14, CRYZ, PEAR1, RNASE1, FLRT2, SERPINA5, SEZ6L, BLVRB, STAMBP, OAF, UROD, TAC1, LGALS3, POFUT3, LRP11, CLPS, LTF, LILRA4, FRZB, ART4, FAIM, DKK3, B3GNT2, PXDN, IFNLR1, PREP, CEL, ROBO1, GLCE, PLA2R1, SERPINB13, PCSK1, SERPINA11, CR2, HTN3, CFB, FOLR3, LRIG1, MMP7, GFRAL, MICB, SVEP1, CTSB, AIF1L, AGRN, SPATA20, SPINK4, TAPBP, CXCL6, DEFB104A, EFNB2, FBLN1, CPQ, NAAA, C9, VNN2, AKR1A1, TPSAB1, EPHB6, SERPINA1, MGAT4B, MMAB, KLK10, GLRX2, IL11RA, UCMA, BTD, CD55, LRP4, GNPTG, APMAP, KIR2DL3, CHST11, CYB5D2, COL6A1, CD36, CCL7, DTYMK, GAS1, SEMA4D, CNRIP1, NCF1, AHSG, PSG9, DUSP28, GPNMB, POMC, APOL1, ATRN, RBM17, VWA1, PSAP, HGFAC, FGL1, HK2, PSAPL1, CYTL1, TREM2, TCL1A, APOA4, ENPEP, MANSC4, RNASE4, LAG3, IGF1R, BOC, IGSF3, EVL, THG1L, PGLYRP2, NELL1, METTL24, CCL5, ATXN3, GSTM3, ENGASE, FETUB, AP1G2, ENPP5, ADGRF5, NID1, WFIKKN2, TXNDC15, PDE5A, APOA5, FCN1, IDH1, LILRA2, SCUBE3, GM2A, TIMP4, DEFB4A, PROC, B4GALT7, EPHB1, ASAH2, LILRB5, CST6, ENG, IL27RA, LSAMP, PLXNB2, CD7, FUT3, CST2, LCP1, AOC1, ASIP, MIA, CD300A, CHKB, PRSS3, PLTP, HAVCR2, CLEC11A, CD68, LILRB2, NPPB, EGF, MAPK12, PGLYRP1, KIRREL2, STAT6, PRCP, CDON, PROK2, TREM1, GNLY, SNX8, ASRGL1, ITLN1, RTP4, BDNF, ECM1, AMY1A, C1S, PRKCA, NTF3, VWA2, SH3BGRL3, DECR2, AZGP1, GMPR, FCN3, ARG1, DSC2, TNFRSF11B, IVD, PDGFRA, CHST9, UNC5D, GKN2, VTN, PMM2, FTCD, UBLCP1, TGFBI, NPTX1, NOTCH1, IL33R, A1BG, SERPINA12, ST3GAL1, FCGR2A, NLGN2, BST1, SIGLEC12, LY75, FSTL4, MDGA2, CRIPTO, TP53I3, MCF2L, SLITRK3, LEPR, FAM177A1, TLR3, SERPINA3, NAGK, NCR3, PPIH, ADH7, CYB5R2, MSR1, CFHR4, NFASC, IL1RN, GUCA2B, KREMEN1, PDE4A, PLEKHA1, CDH17, ADAMTS5, HABP4, GZMA, NT5DC3, HDHD2, ANGPTL1, MATN2, NDST1, ITIH1, PDGFRB, PCSK9, IL12B, ACVRL1, CLEC3B, S100A16, CXCL1, CNTN2, MATN4, TREML1, GLTPD2, TNFAIP6, GALNT16, CACNA2D3, SFTPB, ERAP1, GPC1, NQO2, AKR1C3, TNFSF12, C1RL, CLMP, CD8A, SAA1, SRGN, CD300C, CD33, PNLIP, CA10, APCS, BCHE, CAPN2, QPCT, COL15A1, SORD, KYNU, NT5E, CPA4, KDR, CCL17, FABP2, NTN4, SDSL, OXT, FAHD1, CHIT1, CCDC134, CTRB1, ASPH, POSTN, PMVK, TNFRSF21, APOA1, TXNDC5, PRSS2, LGMN, IL36R, FGFR3, CCL22, CRTAC1, MPO, DSCAM, HEBP1, TPSB2, PENK, HP, EGFR, BET1L, SELL, UST, C8G, AMIGO2, CHMP2B, ACP5, OGN, PSG4, HMOX1, C1QC, CBR3, PCYOX1, RNASE6, CHST15, TFF1, MGP, AFM, PLA2G7, FLRT3, B4GALT1, TNFRSF1B, TIMD4, ADH5, RGMA, PDCD6, CRISPLD2, SAA4, OLFM2, CHRDL2, CA13, MET, FN1, F5, DPEP1, SCG3, SH3GLB2, KIR2DL4, COCH, IL5RA, IL22RA2, PLAU, LGALS3BP, VWC2, CHL1, HAVCR1, GFRA2, GXYLT1, SMOC1, INHBC, ADGRE2, PI3, H6PD, LUM, PTPRJ, PSMB4, SERPING1, SELPLG, LRP8

Column: Table_6.xlsx-Sheet2-Unnamed_0
Genes (50): CD244, CD6, CXCL9, IL10RB, CXCL5, CD5, TNFRSF9, FGF21, VEGFA, IL18R1, CX3CL1, CCL23, GDNF, LTA, TNFSF14, CCL19, CCL4, ADA, TNFSF11, IL12B, CDCP1, CCL28, CXCL10, IL15RA, CCL25, TNFRSF11B, S100A12, DNER, IL10, FGF23, IL18, HGF, TNFSF12, CCL7, IL17C, CCL20, CD40, TNFSF10, SLAMF1, CXCL11, SULT1A1, CCL11, FGF19, CXCL6, CST5, OSM, MMP1, KITLG, CXCL8, MMP10
